Paper: PMC4203741
Source: Rummagene, which extracts columns of genes from supplementary tables. Genes are given as human symbols even where the study used another organism, and not in the table's order.

Column: pone.0109611.s002.txt--Gene_Symbol
Caption: were down-regulated in the control group compared to the Long-HER group (Figure 1 and **Table S1**)  Expression values of 1052 probe sets differentially expressed between Long-Her and control group. ER: Estrogen receptor status; PGr: Progesterone receptor status; PFS: Progression free survival; M: Metastases; N: lymph node status; T: Tumor size. Clinical criteria are provided according to TNM classification. (http://www.cancer.gov/cancertopics/pdq/treatment/breast/healthprofessional/page3).(TXT)  Click here for additional data file
Genes (817): PGBD2, RNPS1, TMX3, VDR, H2AC6, NOL8, ZRANB1, PIK3CG, HIVEP1, WSB1, NOTCH4, RNF167, SLC3A1, C1R, GORAB, GATA2, PIGU, TMEM205, ATXN7L2, TMEM167A, LAPTM4A, TCF12, LGMN, PHTF2, BLTP1, PBRM1, PPP4R1, APH1A, ZNF674, DYNC1H1, CORO7, ATP5MF, GART, CAMK2D, INTS6, MAEA, IQGAP2, SH3GLB2, TMEM120B, AAR2, ASB16, ETNK1, USP25, LRP10, PARP11, TCAF1, MINDY2, VPS26C, CDK20, ITIH5, RPL13A, MEP1B, ATG4D, TNIP1, KANSL3, LYPLA1, CREB1, METTL26, ZNF148, KHSRP, KMT2E, ZMAT2, FBXO22, CD48, MANBAL, OTUD5, TMEM161A, RPL15, ASAH1, UROD, PSMD8, SYNE2, ARL6IP5, VPS28, CAPNS1, FOSL2, ZNF449, ABHD14A, FRA10AC1, YTHDC2, TIAM1, RCHY1, TMEM109, IFITM2, CASK, ZHX1, BLNK, BCAT2, GNA13, TMPRSS9, TBCEL, NOP10, BCAP29, ABHD16A, RAB8A, MRPL4, SECISBP2L, AGPAT3, IL6R, ACTG2, ZNF189, PIGT, ZNF638, GUCY1A1, SEMA3F, CEP128, TSEN15, DPM2, ATP6V0D1, PDK3, NHSL3, RPL18A, CSTPP1, SLAIN2, PDCD7, VSTM5, CCNL1, WDR26, PHC2, G6PC3, HIGD2A, LRRK2, NUCB1, CACHD1, UBE2M, GPX4, GGCX, ASXL2, SLC25A46, GNPAT, PTP4A1, CALML4, CSNK1G3, PAM16, EIF4E, BOK, OTUD4, FARP2, CENPB, WDTC1, WBP2, SACS, CARS2, RBM34, PRKCSH, UBR4, DARS1, DHRS7, ADAMTS5, SLC30A7, NDUFV3, RANGAP1, IGIP, CUTA, UTP15, MAP4K5, RWDD3, DNM2, C15orf40, DDHD1, KCNK6, LONP2, SOS2, DNAJC13, BCL7C, WASF2, ASL, RICTOR, KIF18B, RNF220, TECR, TSEN34, H4C5, MPV17L2, EIF4B, PPP4C, ATAD1, FIP1L1, MON2, RRAS2, H3C10, ANKS1A, SREK1, POLR1H, NAA50, LRFN3, FBXL19, USP3, TRIM24, YIPF2, PFKFB3, TAF12, SHARPIN, CCDC88A, ZNF226, WDR44, NSL1, CLINT1, PPFIA3, LUC7L2, PNPLA5, DGAT1, ST3GAL2, FBXW7, DIP2A, FARSB, ABCA3, ZFAND5, NIFK, UBA52, SERBP1, SPATA13, HNRNPL, USH1C, LIN37, TM4SF20, SLC6A9, DEGS1, SLC36A1, GDI1, ZC3H3, BATF3, SNX13, SHISA5, MGLL, EXOSC2, CCDC14, PPP1R15A, NIPBL, MED25, TLK1, ZDHHC18, LRCH2, DDX3X, FBLN1, ARHGAP33, POMT1, GBA1, ACTR2, CHD3, ABCB10, FIBP, QTRT1, ZNF713, FRYL, TAGLN2, AP3S2, TRAPPC10, UBE2I, GNAQ, ZBTB38, ADISSP, OS9, TNFRSF19, CTBP1, SCAF11, YWHAH, RHOG, LAMP1, XIAP, IMPDH2, OSBPL5, DNAJC24, BAG5, FAIM, ARFGAP2, GRINA, TSC22D2, CYC1, ZKSCAN7, MORF4L1, GNB2, SKI, RUVBL2, MED24, UBAP2L, SEC24A, RPS28, ATG4B, CATSPER2, MSRB2, SMNDC1, ING3, TMEM201, RFTN2, GARRE1, METTL18, RAB11B, DNER, TCEA2, DIDO1, PTGR1, HAUS3, SPIDR, NDRG3, FZR1, PPIG, ACP3, FCF1, TMEM54, SRSF12, EPHX4, RIC1, CSTB, CORO1C, TAX1BP1, KIF12, TAF1, LAS1L, PI4K2B, ZFP91, SIPA1L2, OAZ1, TSLIG3A, UTY, AGFG1, ZNF678, TRIM28, GOLM2, PRRC2A, USP46, TNRC6A, GPR155, UBA5, ALDOA, PYCR2, BSG, EIF5, IBTK, AMMECR1, CDC23, PLOD3, UBQLN2, AHDC1, CEPT1, MFSD12, ITPRIPL2, RHEB, FASTK, ERMP1, ARAP2, RPL18, SLC25A23, PLEKHA5, SERPINE2, FOXRED2, NDUFA11, KLF3, PHF21A, DUSP23, AHI1, PLEKHH3, CFAP298, FOXJ2, FOXP1, APBA3, CTC1, STK11IP, PSME3, PRKD3, STEAP2, ARHGAP18, CLK3, CYB5A, FBXO11, TATDN2, SUPT3H, RLF, CPNE2, BCL7B, EIF2AK4, PCMT1, TLR7, SHKBP1, FBXW2, BCL2L2, INTS13, ALPK2, LRRC58, AKR1D1, ARF1, MSI2, KLHL8, SLF1, RPAIN, TSLIG3C, COX8A, ALKBH6, CSDE1, BCKDK, TATDN3, PGLS, AGTRAP, RAB3GAP2, FAM216A, RAB1A, YWHAG, POC1B, DENND3, AGO2, CHST10, DDX39A, NEXN, TIMCC, WDR90, TRIP6, ARRDC4, PGM3, EWSR1, IRAK4, MOB3A, HBS1L, CDIPT, DNASE1, RECK, HERPUD2, SHOC2, STK38L, CARD19, PCDH1, PTBP1, CDK11B, IREB2, KRABD4, SCAF8, TRAPPC13, CYP3A5, SRSF5, CCPG1, POLD2, PHKB, SNAPC4, NFIB, ZNHIT1, RHOQ, RBM25, LETMD1, ORMDL2, TAF7, DOCK6, ZNF268, LAPTM4B, SLC35H1, POLL, CDK4, HIVEP2, SCAF4, LSS, ZNF333, LARP1, DESI1, SNX24, STK25, TMF1, CDS2, PRR13, RSRC2, GRK6, DHPS, CSNK2B, GOLGA7, USP8, ACP2, MTR, YAP1, PTK2, PRMT1, DCTN1, PTBP3, DDX59, MTMR1, FKBP3, ATP6V0A2, U2AF2, MTMR14, HPS4, ANAPC4, ZNF234, TXN, NCKIPSD, AP2B1, OPA3, MIA3, LRRC17, KRTCAP2, SMPD4, USP15, LAMC1, ATP13A1, KLHDC3, MED21, UBE2G2, ATRX, KDELR1, RBMS2, UBE2Q2, AP2A1, CERT1, SLC52A3, UBE3A, CORIN, SRSF3, ABHD12, ADO, GOLGA2, SYNJ2BP, LLPH, DPYSL3, TPGS2, ULK4, MIER1, TP53, ARID4A, TIAL1, TFDP1, NUCKS1, RAPGEF6, RPS5, TWIST1, CSTF3, CPNE9, POM121C, ACBD3, TRD, GRB10, SCUBE3, RBMS1, PPP1R12A, KIAA1586, HNRNPC, NR1H2, HIP1, RPL28, ZCCHC2, RHBDF2, ARPC4, BCL6, COPE, PRPF39, RPL32, CSNK1G2, RPS26, COX6C, DMAC2, VPS72, PCF11, SLC38A7, TMC6, ERGIC3, DDB1, ZNF22, TSC22D4, CIAO2B, CLPTM1, FLCN, TCF25, CHPF, CTDSPL2, POLR2E, SCRN3, TTC21B, CEP57, SLC39A14, GLS, WDR73, SLC25A44, RPL9, FYRD1, GPAA1, ATP5ME, ETHE1, ALG3, SLC19A1, TOR1AIP1, ARID1B, MTIF2, TAGLN, THBS2, CALCOCO1, TUBB, THOC2, CPSF1, ATF6B, PRKACA, GPR137, PSMF1, BDNF, HLCS, FGFR1OP2, PSENEN, PIK3R1, CASP2, YWHAZ, PSMG4, ARF5, GGA2, SELENOT, CDC37, MTURN, ATF4, CIRSR, SWAP70, ST6GALNAC6, ATP5F1D, SHOX2, STAMBP, GTF2H1, RORA, CLIP1, SLTM, MAF1, DPP7, TAPBP, NUBP2, PIGQ, YY1AP1, LYSMD3, SRM, RAB5IF, NOP53, SLC30A5, ACTN4, TARS2, OLFML2A, NEMF, C5orf24, ZNF280D, PRKAA1, CKS1B, CNDP2, RCOR3, KCTD5, DEXI, CDK18, CPNE1, SMIM14, ERICH1, ATG2B, ARF3, CNIH4, ZNF451, SH3GL1, TNRC6B, PSMB2, H3C11, ATXN3, PIGZ, KIF22, FKBP1A, MAD2L2, BAGE, FKBP8, GLIS3, EIF4ENIF1, TAF1A, ENAH, TBCD, CD99L2, MPDU1, ABI1, NDUFA7, KDM2A, H3C4, CYTH1, TENT5A, PGD, BACE2, ARNT, FYTTD1, PHF3, GET3, PTPN23, GARIN1B, MOSPD1, OXSR1, LMAN1, SPTLC2, TRMT1L, EIF3G, ZBTB1, RAB3GAP1, PEMT, THRB, PTPDC1, HNRNPA0, BCLAF1, RECQL, LTBP4, ATP6V0B, ZBTB43, MAN1B1, SERINC2, AP2M1, PPP2R5E, STYX, OST4, SF3B4, MLLT1, TRIM34, NOAZFP, PABPC1, TRAPPC1, POLR3G, YIF1B, PTTG1IP, AASDHPPT, PPP4R3B, SACK1C, BAZ2B, CIAO3, ZNF766, ACVR2A, SNAP23, ATP6V0A1, ICE2, ITPK1, ANKRD13C, RNF149, TSHZ3, MOSPD3, RO60, DUSP3, TFCP2, SLC35E1, WDR83OS, GREM2, MESD, ATXN2L, IPO13, TRMT13, TSG101, MCMBP, AKT3, TBC1D15, NAP1L1, TMEM203, RGL1, IPO5, H3C7, CD302, ARL1, PTEN, PRIM2, N4BP2, TIRAP, CDON, AK2, ENG, BTBD2, PPCS, CDK2AP2, PRMT2, MGAT4B, USP16, TAF6, HNRNPA3, IRF3, MPND, SZRD1, TMEM200C, GATD3, GASK1B, PRRC2C, PDPK1, MAF, PPFIBP1, SSNA1, EIF5B, SMC3, FDX1, SLC37A4, TMCC3, AGPAT1, SLC35A4, NINJ1, ARFGAP3, YIPF3, PPTC7, ZFP14, BABAM1, KIAA2013, SMU1, ARAF, TMEM219, RPS2, MAMDC4, ACTR1B, SIK2, DYNLRB1, RSF1, FNIP1, EFTUD2, PFN2, FAM168B, SRSF10, TCF4, ARHGDIA, COMMD9, CAMK1D, MMAA, DYRK1A, RPN1, NDUFA3, CSK, TARS3, H4C12, SDCCAG8, PIGP, PEAK1, PCBD1, GCC2, C19orf12, TGIF1, TRIM38, SOD1, MANF, CACFD1
